Paper: PMC10888242
Gene lists read by software from the paper's tables and supplementary files (Rummagene). Names were converted to human gene symbols, whatever the organism studied; row order is not kept.

Column: genes-15-00187.nxml-Table_1-Chromosome
Genes (44): JAK3, SOCS2, IL25, TEP1, CDKN1B, SENP6, MAP1S, UBR3, CYGB, DPP4, PARP2, SMAD3, SLC11A1, TNFSF13B, CXCL9, CXCR2, RHOH, CHRNA9, LEF1, IL12RB2, CXCR1, EPAS1, STAT4, SETD7, STAT5B, NOS2, UBA6, FGF2, RUFY4, EDIL3, IL15, NAAA, LEPR, STAT3, GCNT3, NCOR1, PLA2G1B, CXCL11, CD86, MUC15, CXCL10, TLR5, CXCR4, ITGB3

Column: genes-15-00187.nxml-Table_1-Associated_Gene
Genes (19): CYGB, NAAA, GAS6, FCHO1, CD7, CD109, DYNLL1, CCDC50, IFNG, IL16, TLR9, IL2RA, EFNB2, CFI, TNF, RIOK3, TLR3, CUL5, ITGA6
